Source: Rummagene, which extracts columns of genes from supplementary tables. Genes are given as human symbols even where the study used another organism, and not in the table's order.

Genes (128): ADM, AHR, AIM2, ALS2CL, ANKLE1, ARHGEF6, B3GNT7, BCL3, BHLHE40, BUB1, C16orf54, C22orf15, CCNI2, CD38, CD3E, CD48, CDC42BPG, CHCT1, CKS2, COL9A2, CORO1A, CREG1, CXCL2, CYP2U1, DNAAF11, DNAH7, DSCC1, E2F1, E2F8, EEF2K, ELL3, EVI5, FAAP20, FABP5, FOSL2, FUCA1, FZD7, GPD1L, GRAP2, GRIN2C, GSTO2, HOXA4, HPDL, HSPA4L, IGSF9B, IL2RA, IL2RG, INA, INAVA, IRAG2, ITM2B, KCNS1, KLF3, KLHL2, LDOC1, LHB, LMO4, LRRC56, LYPD3, MAGEH1, MEIG1, METTL27, MPZ, MPZL3, MST1R, MUC5B, MX2, NEIL3, NHSL3, NRARP, NTSR1, PBK, PHETA1, PIP4P2, PLEKHO1, PLS1, PODXL2, PRKAR2A, PRRT2, PTGER2, PYGB, RAC2, RARG, RASL11B, RFX8, RHOF, RNF144B, RP1L1, S100A6, SACK1D, SDC4, SEL1L3, SEMA4A, SERPINB9, SH2D7, SHISAL2A, SLC17A9, SLC1A5, SLC25A43, SLC31A2, SLC35F2, SLC5A5, SNX32, SPAG5, SPATA6, SPTBN5, SRGAP1, SRXN1, SSH3, STK3, TBC1D10C, TBC1D4, TBK1, TNFSF10, TNFSF9, TRAM2, TREML2, TTC12, TTC38, UNC13A, WAS, WNT3A, ZC3HAV1L, ZFP36L1, ZFP37, ZNF233, ZNF582, ZNF774
Column: mmc4.xlsx-Sheet4-Unnamed_1
Caption: Supplementary data 4

Genes (99): ALB, ALK, ALPK2, ANK3, APC, ARHGAP35, ARID1A, ARID2, ARID5B, ASXL1, ASXL2, ATM, ATRX, BAP1, BCOR, BRAF, BRCA2, CARD11, CASP8, CDH1, CDK12, CDKN2A, CHD4, CHD8, CIC, COL5A1, COL5A3, CPS1, CREBBP, CTCF, CTNNB1, DDX3X, DNER, EGFR, ELF3, EP300, EPB41L3, ERBB2, ERBB3, ERCC2, FAT1, FBXW7, FGFR2, FLG, FLT3, GATA3, HRAS, IDH1, IL7R, INPPL1, KDM6A, KEAP1, KEL, KRAS, MAP2K1, MAP3K1, MED12, MET, MGA, MTOR, MUC17, MUC4, MXRA5, MYOCD, NCOR1, NF1, NFE2L2, NOTCH1, NRAS, NSD1, NUP210L, PBRM1, PIK3CA, PIK3R1, POLE, PPP6C, PTEN, RB1, RBM10, RIMS2, RNF43, RPL22, RPTN, RXRA, SACS, SELP, SETD2, SLC17A8, SMAD4, SMARCA4, SOS1, SPEN, TBC1D12, TCF7L2, TP53, TP53BP1, VHL, XIRP2, ZFHX3
Column: mmc3.xlsx-Sheet1-Unnamed_1
Caption: Supplementary data 3

Genes (28): EXO1, HFM1, HMGB1, LIG1, MLH1, MLH3, MSH2, MSH3, MSH4, MSH5, MSH6, PCNA, PMS1, PMS2, POLD1, POLD2, POLD3, POLD4, RFC1, RFC2, RFC3, RFC4, RFC5, RPA1, RPA2, RPA3, RPA4, SSBP1
Column: mmc3.xlsx-Sheet3-Unnamed_1
Caption: Supplementary data 3

Paper: PMC8531462
